Source: Rummagene, which extracts columns of genes from supplementary tables. Genes are given as human symbols even where the study used another organism, and not in the table's order.

Genes (593): CCDC88B, USP17L19, PRF1, CLDN3, HSP90AA1, RENBP, TAF6L, WASF1, RPL7, SCAND3, LCE3E, FCF1, CSNK1G2, COL8A2, OR5M3, PPP1R11, ZEB2, ATP6V0C, SBSN, LSMEM1, ITGA11, MARCHF1, EIF4B, EVPL, ANKAR, ITGA7, TRIM4, GPR35, WDR89, ZNF607, HLA-E, SCLY, RIT1, FBXW7, MGST1, EDIL3, KLHL24, TVP23B, FAM180B, PSD4, LGALS1, RAD51D, TINAGL1, FUOM, SLAMF6, ANAPC13, CCK, SNRNP25, HAT1, SLC11A1, YES1, PSAPL1, KIR2DL4, SNX27, CDC34, DYRK1B, UBE2G2, DNAJC30, S1PR5, MMP3, SLC16A13, SNX3, CCNL1, RFFL, PACRGL, KRCC1, IKBIP, TSKU, RBMXL3, VSTM2B, CLPTM1, YJU2B, MYO19, BRDT, VAMP1, CYB561D1, ACADVL, DNAJA1, KIAA0232, MRO, MEF2C, WBP2, SELENOI, SLC41A1, YIF1A, PPP1R3B, ARHGAP6, ALYREF, IP6K2, MED12L, DDX50, TRIM51, SASH1, SMCP, CEP97, SMIM3, ZNF655, AMPD3, SLC6A15, ZNF513, PTTG2, KLK4, JKAMP, ELOVL6, MCM9, RMDN1, MOSMO, CA4, RETREG3, TBL2, HAUS3, GPATCH11, PHF13, LOC102723971, SLC8B1, RUFY1, APELA, ADK, IZUMO4, ANO9, SAXO6, ZIC2, SYS1, GABBR1, ADAM15, PFN2, RPS6KC1, SLC51A, GPR153, ROGDI, WDR13, NHERF1, NKD2, OR11L1, C1orf21, NCKAP5L, TRANK1, AGAP6, CASP7, P3H4, SLC16A7, PRRG1, EPB41L4A, EML5, ZNF556, EML4, RREB1, FAM13A, BKGD, CCN3, NUP93, ANKS6, LDLR, RAD21, PACS1, BACC1, PRAF2, ERRFI1, UPB1, DCP2, CCNY, MS4A6A, CIMAP1B, NSMAF, ARHGAP19, PTBP2, MSL1, CAND2, NIPA1, CEBPZ, GASK1B, MLLT10, LMO3, CFDP1, ZFAND5, NT5E, ZSWIM6, SP110, CTNND1, TMEM65, OTOL1, KANSL1L, TRNP1, HMGXB3, IGBP1, PDCD6IP, ZNF735, PERM1, PLIN1, SLC19A2, CHFR, PNMA1, PYDC1, PLEKHF1, SMC3, SBNO1, IRX6, SESN2, IFI30, PTPN11, SPACA9, RNF145, ERG28, PLD2, DKC1, LRRN3, NSMCE4A, KIF2A, NRIP1, LOC102723553, TMEM25, LCN1, GNPTG, MTRES1, COA4, SNX18, CAPZB, GPR19, TUBGCP3, SERINC4, UBFD1, CD226, SLC44A1, SYN3, NOL3, XPOT, C4orf46, PRPSAP2, TSHZ3, TSPAN4, METTL18, B3GAT1, ANP32B, SNTG2, LHX2, PLEKHJ1, CNOT6L, MALRD1, MTMR11, FGR, SPOP, DDX18, ISY1, MMP14, FYRD1, DSC2, USP28, RBBP5, ARMCX3, ASCL5, ESF1, PRPS1, PLCXD2, CCDC117, EMP3, GPBP1, SPON1, PTRHD1, TRUB2, MSH2, DPYD, OR2F2, CYP2R1, MRPL28, SLC25A17, CEP19, POFUT4, C3orf38, CDC42, TEKT4, GOT2, GALK1, RNF11, TANK, WDR11, PID1, SLC16A3, NCR1, ZC3H12D, MRTFA, ZCCHC17, AUP1, ARPC1A, CD101, PRSS36, TPP2, GNAL, CDK6, ACER3, COMMD9, HPDL, ZNF260, ARFGEF3, LOXL4, VMP1, EMC3, ERMN, MRPL32, ACSF3, MCOLN1, TOB2, ZNF451, GVQW3, KCNJ5, STK11, MYOM1, SFSWAP, SLC26A6, KIR3DL2, LITAF, POLE, SULT1A3, PITPNC1, DMWD, PCMT1, EPM2AIP1, ANGEL2, SPOCK3, PRRG4, CALR, PANX2, STX19, LAX1, CERS2, PDIA3, SIAH2, C3orf18, TSEN54, INSR, ADGRA1, FAM229A, GRM7, MIIP, SLC31A2, PFKL, CCDC180, CFAP69, DNTTIP2, TMTC2, GPR25, ASPSCR1, ALX4, LMBR1, TCERG1, PIGG, ARID3B, GZMB, LRCOL1, ZNF124, ADD1, POGLUT3, ROPN1L, CDH10, RNF135, EFCAB12, TROAP, UNC80, PITPNB, COX7A2L, MYLK, TBC1D8, RDX, MBTPS2, GPR15, FAM222B, AKAP5, GALT, SACK1D, MSX1, CASC3, CTRB2, FBXO32, MINDY1, PHACTR2, KLHDC10, MED23, ZNF14, MBNL1, ENAH, PHF14, CHST12, BCKDK, DDX19B, MON2, ZDHHC20, TMEM198, LCNL1, SHISA5, FITM2, PSIP1, PYHIN1, STAB1, PLXNB2, PHF21B, COL11A2, ZNF710, RHOQ, HECW2, RBM3, NUCLEOLIN, TMEM184B, LZTR1, SELL, MLST8, VPS37B, SCG2, RAB27A, HCK, HSDL2, SMKR1, DMTF1, ROBO1, ZBTB4, NFE2L3, GSTP1, RASSF5, TBC1D31, ZDHHC7, ZDHHC24, USP12, RCOR3, HS3ST3A1, TPPP3, SSX2IP, RPS23, HTATSF1, MAFA, ZMAT2, YTHDF3, SNW1, SLC27A3, OR4K1, ZBTB35, CLEC18A, HSPD1, XBP1, THEM5, CNOT2, SDHA, IL15, SV2A, KPNB1, CD320, UBXN7, CTXND1, LRP10, BTBD3, GOLGA6D, MPZL2, SMIM5, SLC2A6, TTC17, SLC22A23, ESCO1, CSH2, PXN, ZNF420, PRAMEF10, RRAGB, BARX1, LDHB, DPP7, CYBB, LGALS2, STK4, DNM1L, ESYT2, NASP, MUC21, RPS27A, TAF12, NAB1, TMEM59, TIMM8B, GNG2, DYM, SRGAP2, CRKL, ITFG1, NHLRC3, CHMP4C, CD84, RHOU, MMP9, RETN, NIPSNAP3A, FGFBP2, TMEM126A, CACYBP, VCAN, BAG6, RTN1, ARL13B, SLU7, STK11IP, POLR3GL, CBX5, GNG10, UBR7, RPL15, H2AC20, NDRG3, DNAL1, SEMA6B, HNRNPH2, SYTL3, TRPS1, HECA, RAPGEF6, PTGR1, ITSN1, DPH7, NCBP1, CDC7, GTF2B, SLC38A9, ZNF222, RNASE9, GPR162, PRAMEF14, SH3BP5L, FGF21, GOLGA7B, EIF4A1, MYL4, CAV1, TMEM144, GNAQ, CD300C, DPY19L2, FRRS1L, ANAPC4, PPP2R2B, YTHDC2, UBA2, CCNA1, WIF1, EPHA8, ZMYM6, TRAPPC11, ETHE1, SQLE, ZDHHC1, TRADD, POLK, SHCBP1L, HAPSTR1, KLRD1, NIT2, F2R, PRMT3, NUP50, FGD2, SCP2, NAA38, TFDP2, WRAP73, IDH1, TBX21, FGF1, KCTD3, COMT, MAPKAPK2, ANKIB1, KMT5B, CCS, CPOX, LHX6, BRD3OS, LY9, CD36, PRIMA1, EMP1, SLC7A9, LAMB2, CRLS1, PRAG1, IL16, SNRPB2, RBM8A, TIMM23B, YBX1, COQ5, GORASP1, CCDC186, ACAT1, SH3D19, RRN3, KRTAP10-10, DESI2, USP25, RPAP2, KLRB1
Column: 41531_2022_288_MOESM6_ESM.xlsx-Supplemental_T5-Feature_Name
Caption: Our model build included **5**  Supplementary Table 5

Genes (111): HLA-DQB1, GCH1, IHO1, ZNF629, DLG2, HLA-DRA, LAMB2, RIMS1, ITGA8, BAG3, PMVK, WDR5B, TRIM31, BRIP1, SEC23IP, LRRK2, PAM, COASY, AMPD3, VKORC1, TOX3, SPNS1, WDHD1, SLC50A1, LCORL, ELOVL3, DTX3L, VPS13C, SETD1A, BTNL2, B3GALNT1, NOD2, C8orf58, FAM184B, CAMK2D, NFKB2, NAGLU, PRSS53, SLC45A3, H4C13, TMEM175, ASXL3, USP19, GAK, FAM162A, CATSPER3, FBRSL1, BST1, GRN, H1-5, CASR, INPP5F, MRPS5, GPNMB, ZBTB4, PLEKHH3, IP6K2, RNF39, SH3RF1, NUP42, CRHR1, DNAH17, CHD9, ZBTB7B, OR2B6, MMRN1, ASL, CTSB, PDLIM2, NEK1, ZSCAN16, MED12L, NCKIPSD, GBA1, TRIM15, SIPA1L2, UBAP2, ITPKB, NOLC1, GPATCH8, SEC24A, DGKQ, PRSS3, CCDC62, ASH1L, ZNF646, LRRN4, WDR6, NCAPG, PBXIP1, SCARB2, ERCC8, FOXA1, FAM47E, ATP6V0A1, SLC26A1, TRIM26, IGSF9B, PPIP5K2, PSD, PROX2, TRIM40, ZNF514, SCAF11, SNX20, HIP1R, SLC4A1, ART3, TRIM10, MED13, USP4
Column: 41531_2022_288_MOESM3_ESM.xlsx-Supplemental_T2-Gene
Caption: Supplementary Table 2

Genes (217): FCGR2A, PGS1, CTSB, PPM1L, DPM3, MED12L, NAGLU, LAMB2, EIF3C, KPNA1, CAMLG, BTNL2, FAM47E, EGR3, USP4, DGKQ, MEX3C, KLHL7, FDFT1, ATP2A1, RIMS1, SBDS, PPP1R11, MED13, TXNDC15, ITGA8, ARIH2, NEK1, WDHD1, SETD1A, MAPT, CYLD, MAP4K4, BCL7C, TUFM, B3GALNT1, SEC23IP, MAL, PROX2, ZNF165, RNF39, CHRNB1, ASL, ELOVL3, CUEDC2, NDUFAF2, VKORC1L1, PPIP5K2, CAVIN1, PSD, CLCN3, COASY, FCF1, SATB1, POLR2A, MMRN1, ERCC8, WNT3, ZBTB7B, VPS13C, ATXN2L, SIPA1L2, PRSS3, ZNF668, DCAF12, TYW1, DEPDC1B, NDUFAF3, TRIM31, UBTF, SULT1A1, CAMK2D, HLA-DRB5, TMEM175, RPS6KL1, BRIP1, KCNIP3, DCAF16, ITPKB, ZNF514, PRKAR2A, HLA-DRA, PLEKHH3, GCH1, NUPR1, NMD3, ART3, PCBD2, IGSF9B, RNF141, WDR6, UBQLN4, SLC26A1, P2RY12, MBNL2, SYT4, TPST1, RAB29, SPTSSB, SMIM15, ARID2, NFATC2IP, MCCC1, FAM184B, PRSS53, QRICH1, PAM, HIP1R, CHD9, SCARB2, SNX20, CRLS1, BIN3, TRIM10, NOD2, UBAP2, ZKSCAN8, SH3GL2, HLA-DQA2, DLST, GUSB, SLC45A3, HSD3B7, CRCP, SLC4A1, PBXIP1, FYN, HSD17B1, CCAR2, TIAL1, IP6K2, STX4, DTX3L, AMPD3, NOLC1, GRN, NUCKS1, KRTCAP2, DLG2, DYRK1A, SNCA, TNFSF12, RETREG3, GPR65, ZSCAN16, SPNS1, SH3RF1, NCKIPSD, UBE2R2, CCDC62, SAR1B, DDX46, RPS12, MACIR, HLA-DQB1, LAT, FBRSL1, H2BC15, KLHDC8B, CAB39L, H2AC15, ATP6V0A1, GPNMB, SGF29, PDLIM2, VAMP4, CSTA, GALC, SLC18B1, MALSU1, SYT17, TMEM248, FOXA1, NUP42, PMVK, INPP5F, SPPL2B, ELOVL7, PGF, FAM47E-STBD1, ZBTB4, STK39, P4HTM, GIN1, WDR5B, HLA-DQA1, BAG3, SH2B1, RABGEF1, VKORC1, MLX, TRIM40, FAM162A, CCDC71, C8orf58, DALRD3, STX1B, TUBG2, ZNF646, DCUN1D1, LRRK2, INTS2, SCAF11, TRIM26, BST1, CPLX1, TMEM163, JADE2, PARP9, KCNS3, H4C11, DNAH17, GAK, CYRIB, OR2B6, KCNN3, PROM2
Column: 41531_2022_288_MOESM4_ESM.xlsx-Supplemental_T3-Gene
Caption: Supplementary Table 3

Paper: PMC8975993
